Paper: PMC10856037
Gene lists read by software from the paper's tables and supplementary files (Rummagene). Names were converted to human gene symbols, whatever the organism studied; row order is not kept.

Column: molecules-29-00597.nxml-Table_2-Gene
Genes (5): CCL2, CXCL1, CXCL12, EGF, HGF
